Gene lists read by software from the paper's tables and supplementary files (Rummagene). Names were converted to human gene symbols, whatever the organism studied; row order is not kept.

Genes (757): AAMP, ABCF1, ABCF2, ABTB1, ACAP2, ACSL1, ACTN1, ACTN4, ACTR1A, ADAM8, ADGRG3, ADIPOR1, ADISSP, AHCYL1, AKAP13, AKIRIN2, AKNA, AKR1B1, AKR7A2, AKT2, ALAS2, ALDOA, ALPL, ANPEP, ANXA11, ANXA2, ANXA5, ANXA6, ANXA7, AP1M1, AP1S1, AP2M1, AP5B1, APH1A, API5, APMAP, APOBEC3A, ARG1, ARHGAP25, ARHGAP30, ARHGDIA, ARHGDIB, ARHGEF1, ARL2BP, ARL6IP4, ARL8A, ARPC1A, ARPC1B, ARPC2, ARPC4, ARRB2, ARRDC1, ARRDC3, ASGR1, ATL3, ATP1A1, ATP2A2, ATP5PO, ATP6V0B, ATP6V0D1, ATP6V0E1, ATP6V1A, ATXN7L3B, AZU1, B3GNT8, BACC1, BAG1, BAK1, BAX, BCAP31, BCCIP, BCL3, BIN2, BLOC1S6, BLVRA, BRMS1, BSG, BTG1, BTG2, C11orf68, C1GALT1C1, C3AR1, C5AR1, CAB39, CALM2, CALM3, CALR, CAPNS1, CAPZB, CASP4, CCL4, CCM2, CCNG2, CCR1, CCT3, CCT5, CCT7, CD164, CD177, CD24, CD2AP, CD36, CD37, CD44, CD55, CD6, CD74, CD79B, CD82, CDC25B, CDC42EP2, CDC42SE1, CDIPT, CDV3, CEACAM3, CEBPA, CEBPD, CERS2, CERT1, CFDP1, CFP, CHCHD3, CHI3L1, CHMP1B, CHMP2A, CHMP4A, CHMP6, CHPF2, CHST15, CIC, CINP, CISH, CLEC4D, CLEC7A, CLPTM1, CLPTM1L, CMIP, CMTM3, CMTM7, CNBP, CNN2, CNOT11, CNPPD1, COPS3, CORO1A, CORO7, COTL1, COX4I1, CPNE1, CPPED1, CPSF1, CSF3R, CSNK1A1, CSNK1D, CSNK2B, CSRNP1, CTDSP1, CTSA, CTSB, CTSD, CTSW, CTSZ, CUEDC2, CUTA, CYBA, CYBB, CYBC1, CYTH1, CYTH4, CYTIP, DAXX, DAZAP2, DBNL, DCTN4, DDOST, DDX39B, DDX5, DEF6, DERL1, DGKA, DGKZ, DHRS4, DIP2B, DLST, DMTN, DNM2, DNTTIP1, DOK2, DPYSL2, DRG1, DTX3L, DUS1L, DUSP23, DUSP3, E2F4, ECE1, ECHS1, EDEM1, EEF1A1, EEF1G, EEF2, EFHD2, EHD1, EIF1B, EIF2B1, EIF3C, EIF3G, EIF4A1, EIF4E, EIF4H, EIF5A, EIF5AL1, ELANE, EMD, EMILIN2, ENTPD1, EPN1, ESD, ESYT1, EVI2A, F8A1, FAAP20, FBL, FBXL5, FBXO7, FCER1G, FCGR1A, FCGR2A, FCGR3A, FCGR3B, FES, FGD3, FGFBP2, FGL2, FGR, FKBP1A, FLNA, FLOT2, FNBP1, FOSL2, FOXN2, FOXN3, FPR1, FRAT2, FURIN, FUT7, GAB2, GALK1, GALNT2, GANAB, GAPDH, GASK1B, GIMAP7, GLB1, GLG1, GLT1D1, GLUL, GNAI2, GNB1, GNG2, GNLY, GPBP1L1, GPR183, GPSM3, GPX4, GRAMD1A, GRB2, GRINA, GSDMD, GSK3A, GZMA, H1-10, H2AZ2, H2BC21, HAGH, HAPSTR1, HCAR2, HCAR3, HCK, HDGF, HERC5, HERPUD1, HEXB, HLA-A, HLA-B, HLA-DQA1, HLA-DQA2, HLA-DQB1, HLA-DRA, HLA-DRB1, HLA-DRB5, HM13, HMGA1, HMGB1, HMGN3, HNRNPC, HPCAL1, HS1BP3, HSPA5, HSPA8, HSPE1, HTATIP2, IDH3G, IFIT1, IFITM2, IFITM3, IFNGR1, IGF2R, IGFLR1, IGSF6, IKZF1, IL1B, IL32, IL4R, ILF2, IMP3, IMPDH1, INAFM2, INPP5D, IQSEC1, IRF1, ISG15, ITGAE, ITGB2, ITM2B, ITM2C, JADE2, JOSD2, JUNB, JUND, KCNA3, KCNJ15, KDM1B, KGD4, KIAA0930, KIAA2013, KLF2, KLHL21, KPNB1, KRCC1, KXD1, LAMTOR4, LAP3, LAT, LBH, LBR, LCK, LCP1, LCP2, LDHB, LEPROTL1, LGALS9, LHFPL2, LILRA1, LIMD2, LIME1, LITAF, LMO2, LPCAT3, LRCH4, LRG1, LRP1, LRRC25, LRRK2, LSP1, LTB4R, LY86, LYN, LYPLA2, M6PR, MAF, MAFK, MAML1, MAN1A1, MAP1LC3B, MAPK3, MAPKAPK3, MARCHF2, MARCKS, MARCKSL1, MARF1, MAST3, MATR3, MAX, MBOAT7, MCM5, MCRIP1, MCRS1, MCTS1, MCUB, MED11, METRNL, MFNG, MGAT1, MID1IP1, MIDN, MIMS2, MLLT6, MMADHC, MME, MMP24OS, MMP25, MMP9, MOB3A, MRPL12, MRPL28, MRPL47, MRPL52, MRPL58, MRPS10, MRPS12, MRPS21, MS4A6E, MT-ND2, MTX1, MXI1, MYD88, MYH9, MYL12B, MYL6, MYL9, MYO1F, MZT2B, N4BP1, NACA, NAGA, NAGK, NAMPT, NAPA, NBEAL2, NCAPD2, NCF1, NCF4, NCSTN, NDUFAB1, NDUFAF3, NECAP2, NFAM1, NFE2, NFKB1, NINJ1, NKG7, NOD2, NOP53, NOTCH2, NRBF2, NUAK2, NUCB1, NUCLEOLIN, NUS1, OAS1, OASL, OGFR, OGFRL1, OPTN, OSER1, P2RY8, P4HB, PABPC1, PAF1, PAIP2, PARP4, PARP8, PCNA, PDLIM2, PEX16, PFDN1, PHC2, PHF19, PHF23, PHPT1, PI3, PIK3CD, PIM2, PIM3, PISD, PKN1, PLEKHB2, PLEKHO2, PLP2, PLXNC1, PMF1, PNPLA2, POGK, POLR2E, POR, PPA1, PPM1G, PPP1CA, PPP1R3D, PPP1R9B, PPP2CA, PPP2R5A, PPP6R1, PRDX1, PRDX2, PRELID1, PRKACA, PRKCB, PRKCSH, PROK2, PSAP, PSD4, PSMA7, PSMB8, PSMD13, PSMD2, PSME1, PTAFR, PTMS, PTPN6, PTTG1IP, PUDP, PXN, PYCARD, PYGB, QARS1, QSOX1, R3HDM4, RAB1A, RAB24, RAB35, RAB4A, RAB5C, RAB5IF, RAB8A, RAB8B, RABAC1, RACK1, RAD23A, RAP2C, RASSF2, RBM5, RBMX, RCN2, RCSD1, REEP4, REXO1, RGS14, RHOA, RHOC, RHOG, RHOQ, RIN3, RIPOR2, RNASEK, RNASET2, RNF11, RNF130, RNF144B, RNF187, RNF19B, RNF213, RNH1, RNPEP, RNPS1, RPL13A, RPL18, RPL27A, RPL35, RPL7A, RPS10, RPS13, RPS3, RPS5, RPS6KA1, RPSA, RRAGC, RTF1, RTF2, RTN3, RXRA, RYBP, S100A11, S1PR1, SAMSN1, SARAF, SARS1, SBNO2, SCAF1, SCAMP2, SCAP, SDF4, SDHB, SDHD, SEC11A, SEC24D, SECTM1, SELL, SELPLG, SEMA4A, SEPTIN9, SERF2, SERPINA1, SERPINB1, SF1, SF3A3, SGTB, SH3GL1, SIAH2, SIGLEC5, SKI, SLC11A1, SLC15A4, SLC16A3, SLC25A5, SLC2A3, SLC2A4RG, SLC35E2B, SLC38A1, SLC40A1, SLC43A2, SLC44A2, SLFN5, SLU7, SLX1B, SMAP2, SMCO4, SMIM12, SMIM14, SNRK, SNRNP27, SNRPD3, SNRPG, SNX3, SNX6, SPARC, SPG21, SQSTM1, SRGN, SRSF1, SRSF7, SRXN1, SSBP4, SSR2, ST3GAL2, ST6GAL1, STAB1, STARD10, STAT6, STK17A, STK40, STXBP2, SUB1, SUN2, SURF4, SYK, TBCB, TBXAS1, TECPR2, TES, TGFB1, TGOLN2, THEMIS2, TIMM17B, TIMMDC1, TIMP1, TIPRL, TLE5, TLR2, TM9SF1, TM9SF3, TMBIM1, TMBIM4, TMBIM6, TMEM120A, TMEM140, TMEM147, TMEM154, TMEM183A, TMEM208, TMEM238, TMEM248, TMEM259, TMEM43, TMEM59, TMX4, TNFRSF10B, TNFRSF1B, TNIP1, TOLLIP, TOMM22, TOR1AIP1, TPM3, TPRKB, TRABD, TRADD, TRAF7, TRAM1, TREM1, TRIM22, TRIM38, TSC22D3, TSC22D4, TSG101, TSR2, TSSC4, TUBB, TUT7, TWF2, TXNDC12, TYMP, U2AF2, UBA1, UBA7, UBALD2, UBAP1, UBE2D3, UBE2E3, UBE2G1, UBE2L6, UBE2R2, UBE2Z, UBL4A, UBL7, UBQLN1, UCP2, UGP2, UHMK1, UNC93B1, UQCRC1, USB1, USE1, USF2, USP4, USP5, VAMP2, VASP, VCAN, VCL, VIM, VKORC1, VMP1, VPS26B, VPS28, VPS4B, VSIR, WARS1, WAS, WBP2, WDR5, WDTC1, WIPF1, WSB2, WTAP, XBP1, XPO6, YIPF3, YTHDC1, YTHDF1, YWHAE, ZC3H15, ZDHHC18, ZFAND5, ZNF787, ZNF865, ZYX
Column: spectrum.02561-25-s0001.xlsx-Supplemental_table_1-Unnamed_5

Genes (454): ABHD2, ABI3, ADGRG1, ADIPOR2, ADRM1, AGTRAP, AHSP, AIF1, AKR1B1, ALDOA, ALOX5, ANXA5, AOAH, AP2M1, APEX1, ARCN1, ARF5, ARHGAP25, ARHGAP30, ARHGAP45, ARHGDIA, ARHGEF18, ARPC4, ASAH1, ASCC2, ATIC, ATP5F1A, ATP5MG, ATP5PO, ATP6V0B, ATP6V0C, ATP6V0E1, ATP6V1F, ATXN7L3B, AURKAIP1, BACH1, BAG1, BANF1, BCAP31, BCL2L1, BNIP2, BRD4, BRMS1, BSG, BST2, BTG1, BTN3A2, C11orf68, C5AR1, CALR, CAPZB, CASP1, CAT, CCT3, CD164, CD6, CD74, CD79B, CD81, CDA, CDR2, CEBPD, CENPB, CHMP5, CHST11, CLC, CLEC7A, CLNS1A, CLPP, CLPTM1, CMIP, CMTM2, CNBP, CNDP2, CNPPD1, CNPY2, COPZ1, CORO1A, COTL1, COX4I1, COX7A2L, CPNE1, CS, CSF3R, CTDNEP1, CTDSP1, CTDSP2, CTSD, CTSZ, CUEDC2, CUTA, CWC15, CXCR1, CXCR3, CYBA, CYBB, DBP, DCTN4, DDIT4, DEF6, DLST, DMTN, DNM2, DPM2, DPP7, DRAM2, DUSP1, EEF1A1, EEF2, EFR3A, EIF1B, EIF2B1, EIF3B, EIF3G, EIF4A1, EIF4A2, EIF4E2, EIF4EBP1, EIF5, EIF5A, EMD, EMG1, EMP3, ETS1, F13A1, F8A1, FAAP20, FBP1, FBXO7, FBXW5, FCGR3A, FCGR3B, FGFBP2, FKBP1A, FLNA, FNBP1, FOLR3, FOXN2, FOXO1, FPR1, FRAT1, FRAT2, FTL, FXYD5, GABARAPL1, GAPDH, GHITM, GIMAP8, GLIPR1, GLIPR2, GNA15, GNAS, GPSM3, GPX4, GRK6, GSK3A, GTF3A, GZMA, GZMK, HCAR3, HDGF, HIGD1A, HLA-A, HLA-B, HLA-C, HLA-DQA1, HLA-DQA2, HLA-DQB1, HLA-DRA, HLA-DRB1, HMGA1, HMGB1, HMOX2, HNRNPC, HNRNPF, HNRNPK, HNRNPM, HNRNPR, HNRNPUL1, HP1BP3, HSPA13, HSPA5, HSPA8, IER5, IFITM1, IL16, IL32, IMP3, IQGAP2, IQSEC1, IRF1, ISG15, IST1, ITGB2, ITGB7, ITM2B, JAGN1, JAML, JPT1, JUNB, KDELR1, KIAA2013, KIF5B, KLF2, KLHDC3, LBR, LCK, LDHB, LEPROTL1, LGALS9, LIMD2, LIME1, LITAF, LPGAT1, LPXN, LTAP1, LY75, LYL1, LYPLA2, MAF, MAN2B1, MAP2K2, MAPK14, MAPKAPK2, MBNL1, MBNL3, MBOAT7, MBP, MCL1, MCUB, MED11, MFAP1, MGST1, MGST2, MKRN1, MMADHC, MMP9, MOB1A, MOB3A, MORF4L1, MPEG1, MRPL32, MRPL38, MRPS12, MRPS21, MS4A1, MT-CYB, MT-ND1, MTMR6, MYH9, MYL6, MYO1F, MZT2A, NAA60, NACA, NADK, NAMPT, NCF1, NCOA4, NDUFV2, NINJ1, NKG7, NPM1, NPRL3, NUCLEOLIN, NUDC, NUP210, OCIAD2, PABPC1, PACSIN2, PARK7, PCBP1, PCED1B, PCNA, PDLIM1, PEF1, PEX16, PFDN1, PFDN5, PFN1, PI3, PICALM, PIGX, PMF1, PMM1, PNPLA2, POLE4, POLR2C, PPP1CA, PPP1CB, PPP2R3C, PPP2R5C, PRF1, PRKCSH, PSMA1, PSMA7, PSMB2, PSMD13, PSMD7, PTAFR, PTDSS1, PTMS, PTPN6, PTTG1IP, PUF60, PYCARD, PYGB, QARS1, R3HDM4, RAB27A, RAB35, RAB5C, RAB5IF, RABL6, RAP1A, RBBP4, REEP5, REX1BD, RFLNB, RHOA, RHOC, RHOF, RHOG, RNASEK, RNASET2, RNF166, RNF20, RNF6, RPL10, RPL18, RPL18A, RPL3, RPL31, RPL38, RPL7A, RPL8, RPLP0, RPLP1, RPS10-NUDT3, RPS27, RPS3, RRAGC, RRM2B, S1PR1, SAP18, SARAF, SDHAF2, SDHC, SECTM1, SELPLG, SEMA4D, SEPTIN2, SEPTIN9, SERINC1, SERPINB1, SF1, SIRPA, SKAP2, SLAMF1, SLC11A1, SLC16A3, SLC25A3, SLC25A38, SLC25A5, SLC2A4RG, SLC44A2, SLX1B, SMARCA5, SMIM12, SMIM26, SMIM5, SMNDC1, SNRK, SNRPD3, SNRPN, SPARC, SPRYD3, SRGN, SRP9, SRSF6, SS18L2, SSB, ST13, ST6GAL1, ST8SIA4, STK17A, STK40, STMN1, STRADB, SUPT4H1, SUPT6H, TBCB, TCL1A, TGFB1, TGFBR2, THEMIS2, TIMP1, TKT, TLE5, TLR8, TMBIM6, TMED3, TMEM160, TMEM205, TMEM245, TMEM248, TMEM50A, TNFRSF10B, TNFSF13, TNPO1, TOB1, TOMM22, TOMM5, TOMM7, TPT1, TRAFD1, TRAT1, TRIM22, TRIM4, TRIM56, TSC22D3, TSPYL1, TSR3, TUBA1A, TUBA1C, TUBB, TXNDC12, TXNDC17, TYMP, UBA1, UBE2E3, UBE2I, UBE2L6, UBL7, UCP2, USE1, VASP, VCL, VPS25, VPS26B, VPS4B, WDTC1, XPO6, XRCC6, YWHAB, YWHAQ, YWHAZ, ZDHHC18, ZFAND3, ZFAND6, ZFP36, ZFP36L2, ZNF267, ZNF787
Column: spectrum.02561-25-s0001.xlsx-Supplemental_table_2-Unnamed_5

Genes (146): AGTRAP, AHCYL1, AK2, AKR1A1, AKR7A2, ALPL, AMPD2, ATP1A1, C1orf122, CAP1, CAPZA1, CAPZB, CD160, CD2, CD52, CD53, CD58, CDC42, CDK11A, CDK11B, CLSTN1, CMPK1, CSDE1, CSF3R, DDOST, DENND2D, DNAJC8, DR1, DRAM2, ECE1, EFCAB14, EFHD2, EIF3I, ELAPOR1, ELOVL1, EPB41, EPS15, FAAP20, FGR, GNB1, GTF2B, HDAC1, HIPK1, HNRNPR, HP1BP3, INTS11, ISG15, JAK1, KCNAB2, KHDRBS1, LCK, LMO4, LRRC8D, LYPLA2, MAD2L2, MAGOH, MAP7D1, MARCKSL1, MICOS10, MRPL20, MRPL37, NADK, NASP, NECAP2, NRDC, NUDC, PABPC4, PADI2, PARK7, PDZK1IP1, PEF1, PGD, PHC2, PIK3CD, PINK1, PLEKHM2, POLR3GL, PPCS, PPIH, PPT1, PSMA5, PSMB2, PTAFR, PTP4A2, PTPN22, RABGGTB, RAP1A, RBBP4, RBM8A, RBP7, RER1, RHOC, RNF11, RPA2, RPF1, RPL11, RPL22, RPS6KA1, RUNX3, S1PR1, SARS1, SDF4, SDHB, SELENOF, SERBP1, SFPQ, SH3GLB1, SLC35E2B, SMAP2, SMIM1, SMIM12, SRM, SRSF11, SRSF4, SSU72, STK40, STMN1, STX12, SVBP, SYF2, SYTL1, SZRD1, TARDBP, TENT5C, THEMIS2, TMED5, TMEM167B, TMEM35B, TMEM50A, TMEM59, TNFRSF14, TNFRSF1B, TPRG1L, TRAPPC3, TXNDC12, TXNIP, UBR4, UQCRH, UROD, WASF2, WDTC1, XKR8, YARS1, YBX1, ZDHHC18, ZNF593
Column: spectrum.02561-25-s0001.xlsx-Supplemental_table_7-Unnamed_10

Genes (142): AK2, AKIRIN1, AKR1A1, AKR7A2, ALPL, AMPD2, ATP1A1, ATP6V0B, ATPAF1, BCAS2, C1orf122, C1orf162, CAPZB, CD160, CD2, CD53, CDA, CDC42, CMPK1, CSDE1, CSF3R, CZIB, DDOST, DENND2D, DMAP1, DNAJC8, DNTTIP2, DPYD, DR1, DRAM2, EFCAB14, EFHD2, EIF3I, EPB41, EPS15, EVA1B, FAAP20, FGR, FUBP1, FUCA1, GNB1, GPBP1L1, GTF2B, HDAC1, HENMT1, HNRNPR, IFI6, IFT25, INTS11, JAK1, KCNAB2, KHDRBS1, LAMTOR5, LCK, LDLRAP1, LRRC47, LYPLA2, MAGOH, MARCKSL1, MFN2, MICOS10, MOB3C, MRPS15, NADK, NASP, NOC2L, NRDC, NUDC, PABPC4, PDZK1IP1, PEF1, PEX11B, PGD, PHC2, PIK3CD, PINK1, PITHD1, PNRC2, POLR3GL, PPCS, PPP1R8, PPT1, PRDX1, PRKACB, PRPF38B, PTAFR, PTP4A2, RBBP4, RBM8A, RBP7, RER1, RHOC, RNF11, RNF19B, RPL22, RPS6KA1, RRAGC, RUNX3, S1PR1, SCP2, SDF4, SDHB, SEC22B, SELENOF, SERBP1, SFPQ, SH3GLB1, SKI, SLC25A24, SLC2A1, SMAP2, SMIM1, SMIM12, SRRM1, SRSF4, SSBP3, STK40, STMN1, SYF2, SYTL1, SZRD1, TAF12, TARDBP, THEMIS2, TMEM167B, TMEM35B, TMEM50A, TPRG1L, TSLIG1, TXNDC12, TXNIP, UROD, USP1, USP33, UTP11, VAMP3, WDTC1, XKR8, YARS1, YTHDF2, ZDHHC18, ZRANB2
Column: spectrum.02561-25-s0001.xlsx-Supplemental_table_9-Unnamed_10

Paper: PMC12955425
